Paper: PMC9232399
Gene lists read by software from the paper's tables and supplementary files (Rummagene). Names were converted to human gene symbols, whatever the organism studied; row order is not kept.

Column: mmc1.xlsx-hypoxia-related_genes_info-Supplemental_table_1_Top_100_dysregulated_genes_between_hypoxic_and_normoxic_UM_tumours
Caption: Supplementary data 1
Genes (96): ABCC2, ABHD14B, AIPL1, AP1S3, ARFGEF1, ARMC1, ASPH, BAG2, BPNT2, CA12, CD109, CD5L, CERKL, CLIC2, COL22A1, CYRIB, DNAJC4, DOCK4, ECSIT, EDIL3, EFR3A, FCGR3A, FCGRT, GBP1, GBP2, GBP5, IDO1, IMPA1, ITGA4, JAKMIP1, KCNV2, LAP3, LRP12, LRP8, LRRN3, LYPLA1, MAP3K11, MRPS28, MT-ATP6, MT-ATP8, MT-CO2, MT-CO3, MT-CYB, MT-ND1, MT-ND2, MT-ND3, MT-ND4, MT-ND4L, MTDH, MTFR1, NBN, NCOA2, OTULINL, PDK1, PIK3C2A, PPM1E, PPP2R2B, PRDM8, PRKDC, PTPRC, PUM3, RAB2A, RASGRP1, RCVRN, RHCG, RIMS2, RMDN1, RPL18, RPL18A, RPS19, RPS28, SDC2, SEC24D, SLC1A1, ST8SIA4, TAF2, TERF1, TGS1, TLE5, TMEM64, TMEM68, TMEM70, TNFRSF11B, TNFSF12, TOX, TRAM1, UBD, UBE2V2, UBE2W, UBR5, VCPIP1, WASHC5, YTHDF3, ZEB1, ZNF575, ZNF581
